Paper: PMC7614188
Gene lists read by software from the paper's tables and supplementary files (Rummagene). Names were converted to human gene symbols, whatever the organism studied; row order is not kept.

Column: hyp-80-566-s002.xlsx-Data_Supplement-Unnamed_0
Genes (725): FBXL19, CYP46A1, YES1, GLIS3, PAPPA, ATP2B1, PRDM6, POC5, AGPAT4, XRCC6, BTRC, ZSCAN2, RGS17, WNT4, MAPK4, H1-7, PIAS1, CWC27, RAMP2, ADCY3, C1QTNF7, SLCO3A1, SLC35F1, TTC28, ABHD17C, OR51E1, C2CD4B, CHD2, WDR1, MN1, NME7, INSR, EDN1, PRKD3, ARIH2, GDF2, C11orf24, MRAS, MDM4, PRKD1, ASXL3, EPC1, CASZ1, HDAC7, KDM1A, MKLN1, FOXK1, PLEKHH1, SLC22A3, FBN2, SNX19, CSNK1G3, UBE2E2, SLC7A2, HSF2, NRG4, ZFP36L1, ULK4, ODF2L, SLC4A1AP, TGFBR2, ARHGAP15, ZBTB38, PPHLN1, SLC24A3, RBM26, KIF15, SPRY2, PARP11, APOE, NRIP1, KANSL1, CCKBR, IL6, SLC4A7, FNDC3B, ARHGAP12, NUDT3, COG5, TASOR, ZFAT, MARK3, NRG1, HOXA3, GUCY1A2, SLC7A1, ENPEP, CCDC197, ATP10A, PHF13, SESN3, UBASH3B, IGFBP7, LCA5L, ZFAND2A, L2HGDH, REEP3, FOXO3, ATP12A, THAP12, SVEP1, C1GALT1, ZMAT2, DYNLRB1, NOTCH3, WASF3, MALRD1, SREK1, TRHR, HOXB7, COL4A2, TBL1XR1, B9D2, ACHE, ESR1, FOXO6, ZEB2, WIPF1, NFKBIA, SLMAP, IRF6, SLC8A1, NAA16, RNASEH2B, CITED2, ADCY5, SCN2A, JAZF1, STEAP2, PLEKHG1, CHRM2, SOX6, TRAPPC9, HAUS6, NEDD4L, SLC14A2, BRD1, MYH6, TASOR2, GABRA2, RBFOX1, TNS3, DIP2B, LEF1, STIM2, ITGB5, PHACTR1, SLC30A5, KANK3, SOX5, CELA2A, RGL3, FHOD3, FAM186B, COL15A1, ZNF101, ZNF638, MAP3K20, NEK6, YEATS2, ARL15, RXFP2, AMH, SGIP1, MXRA7, DGKH, PDE11A, GRM7, ADGRL3, BDNF, PEPD, DACH1, SZT2, ZCCHC2, DCDC1, FOXN3, ZNF462, SH2B3, MORC3, ERAL1, POLD3, POLN, CEP164, GTF2B, ABCC9, TET1, RARRES2, PALLD, LRRC69, CCDC30, SYNPO2, TENT5A, TMEM44, PRKAG1, AEBP2, CACNA1C, KAT2B, LTBP2, GSDME, NKD1, NACA, GYPC, ZAP70, RREB1, TM6SF1, EBF1, DBH, FAM193A, TRMT10C, BEND7, NCOA7, NHERF2, MECR, MMP14, DNM3, CDC42BPA, SMOC2, SDCCAG8, RYK, EIF2AK4, TARS1, VEGFA, STARD6, COLEC11, OSGIN2, ODAD2, MLIP, OR5B12, TCEA2, BAG3, NT5C1B, MEIS1, SORCS3, ABO, CAMTA1, IRX1, EXOC6B, PECAM1, MERTK, AIG1, MAST4, SNTG1, KANK1, MTF1, PLK2, ZNF423, RIN3, UBE2D3, DNAJB4, RSPO3, UBAP1, FZD2, LRCH1, CREB5, MXI1, METTL15, SEMA4A, PREX2, PAX8, MRC2, TNRC6B, SPATS2L, C12orf75, KIF2A, MAEA, ARAP2, C1orf21, KDM5A, GATA2, ZNF438, HNF4G, DIP2A, ATXN7, PRDM11, KCNK3, ZSWIM2, MCM9, CELF2, CYP20A1, BCAR3, CDK17, PRKCE, TMEM108, FNDC1, BTBD3, ADM, CR1L, TBX3, JCAD, TRIM13, PBX3, PIEZO2, TCF4, APOLD1, FGD5, GDF7, SNX6, FER, UQCR10, VPS54, MAPKBP1, ARHGEF25, KDF1, KLF14, DIO3, SCAI, CNOT1, SIPA1, PDE5A, POU2F1, SPSB1, CCNE1, HTRA1, BMPR1B, PLXNB2, PGR, CYTH1, KLHL29, ARMH3, PPM1A, BANP, SLC20A2, ADRB1, TERT, KIAA1755, CCDC68, BMAL1, AUTS2, PDE1A, TGFB2, NOS3, AQP1, PRKAG2, SBNO1, ADAMTS9, CMSS1, SNX31, TGFBR3, STAM2, SIRT1, SLC39A8, FTMT, TNKS, PPM1E, MLXIP, ACTBL2, GIPR, PLCD3, JAG1, DAZAP1, ARHGAP29, CPEB4, DPEP1, GAB2, MCF2L, NFATC2, DNMT3B, RAPGEF5, CAPZA2, CDC16, MXD3, CLEC16A, SLC4A10, MCTP2, YY1, STK38L, CDH13, MAP2K2, RAB3IP, AKR1B10, NAV1, RABGAP1, ZNF467, XPR1, OR4C16, KIF26A, QSOX1, PNPT1, ARHGAP24, EPN2, SLC25A37, LIG3, INPP5A, SSPN, LRIG1, AGT, RGS6, PRR20A, TBX20, HFE, ITGA1, GTF2I, PAX2, SHOX2, COL21A1, RFX6, HRCT1, PHIP, FBN1, SHROOM3, YTHDF3, SLX4IP, CFDP1, DUSP1, KCNB1, PTPMT1, YAP1, SNX16, FOXC1, PCOLCE2, PRPF40A, CDK6, CAPRIN1, PIK3CG, STXBP5, APOB, COPS8, SLC30A10, MRPL4, IGFBP5, TCF7L1, ANK3, MSRA, MBNL2, SAYSD1, NCOR2, UBE2I, FARP2, SENP2, PTEN, IDH2, PPL, PCDH17, ZNF385B, TSPAN14, SAMD4A, INO80, HSPA4, VMP1, MECOM, FOXD1, EBF2, ADAMTSL3, PITPNM3, TTC29, CTNND1, MCPH1, DGKB, ANKUB1, FOXF1, RRP1B, PTCD2, OLA1, PHACTR4, POM121C, TOP3A, ITGA9, CDC25A, SMAD3, TMEM107, CYP2C19, CXCL12, PPP4R2, HDAC4, USP34, TNS1, MTAP, LRRC10B, RGMB, PCCB, CLN8, CCT6A, CNTN3, PPP2R2D, ARL14EP, PLPP3, HOXC4, PTPRD, LMO1, CACNB2, FGD6, CDKN1A, CRB1, CDK5RAP1, CCDC33, ALDH8A1, PDLIM5, ADORA1, ARVCF, TRPM7, OBI1, BCKDHB, FBXO33, CCM2, LHFPL2, LRBA, MRPS31, LRP4, ZC3HC1, FGFR2, TRIM48, CLPB, PDE8A, WDR7, NOX4, TNRC6A, G6PC2, STN1, NRXN1, CAND1, THSD7B, SORBS3, CLNS1A, HAS3, CERS5, FGF5, RERG, CTNNA3, PFKFB2, TFCP2L1, AGBL4, CTNNB1, DENND2B, UBAP2L, FAM13A, MED13L, ATP2A3, CDKAL1, CACNA1D, KLF5, CHIC2, PLCB1, RNF144B, CHD6, TRIP12, FOSL2, WAC, MYO9B, MTNR1B, ACVR1C, SPIB, EGFL7, FAF1, PLCXD2, LIN54, IER5L, DPF3, MITF, FUT9, NDUFAF6, BCL2, SETBP1, EVA1C, PLCE1, TBX18, PREX1, KLF7, PLXDC2, GLI2, DPYSL2, TSHZ1, NIBAN2, FBXL17, EEPD1, RBMS1, NTN4, ZBTB20, LIMK1, HHEX, ZNF804A, MEX3C, RNF130, CDYL2, SUGCT, AKR1A1, UMOD, WDR90, ELL, DCBLD1, NSD3, PLEC, ACVR2A, APOH, CTBP2, BANK1, TOX, CYBRD1, ZNF100, CRISPLD1, FBRSL1, GOSR2, NEMP2, SCN10A, ACE, OPRM1, SMG6, CYP11B2, CPS1, BMP2, HIPK2, BUD13, NCALD, PDGFC, ARHGEF26, RERE, BCAT1, TRIM36, PLEKHA7, CLDN23, GRB10, PHF19, ICOS, GYPA, ADAMTS7, PRSS50, ZNF618, PDE10A, WT1, SWAP70, TMEM239, OSBPL7, CDH11, LCORL, GPATCH2, ZNRF3, PAPPA2, ZNF516, ZNG1A, BCAS3, HGFAC, PSMG2, MYO1E, COL6A1, DENND2A, RBPMS, CCDC141, CENPP, TSNARE1, MBOAT2, SIK2, RAD52, RBMS3, CRK, PHC2, MSI2, PTK2, CDK14, STAB1, TFAP2D, MYH11, MLF1, ELAVL3, TMEM161B, HDAC9, ANO1, TDRD5, ERBB4, CD160, PHTF2, PLA2G12B, KCNJ11, PTCD3, ZNF827, SMOX, CTAGE1, DMRTA1, CRACR2B, TRANK1, PIK3R3, LAMC1, BMP6, FGF9, DDAH1, EPB41L2, DLG1, KCNQ5, KDM4B, GPR20, PKD2L1, ATAD5, HSPA12A, OSR1, FGR, FHL2, FRK, FERMT2, CMIP, MC4R, TRIB1, THSD4, TCF7L2, SKI, HIVEP3, MEF2A, GJA1, OGFRL1, NFAT5, THADA, BNC2, PROM1, PRDM1, PKN2, GRIN2B, SNRNP70, IGF1, FAM168A, KLF2, NPNT, JPH2, NNT, APOA1, PRDM16, PDE3A, PRR16, CYP27A1, GCK, ACOX1, PDP2, ZNF652, AHRR, RTN4, PKHD1, SYT1, TSHZ3, MYEOV
